Paper: PMC13585535
Gene lists read by software from the paper's tables and supplementary files (Rummagene). Names were converted to human gene symbols, whatever the organism studied; row order is not kept.

Column: Table1.xlsx-S8_Targeted_Table-Gene
Genes (148): ABCA1 ABCG1 ACACA ACACB ACER1 ACER2 ACER3 ACSL1 ACSL3 ACSL4 ACSL5 ACSL6 AGPAT1 AGPAT2 AGPAT3 AGPAT4 AGPAT5 AKR1C1 AKR1C2 AKR1C3 AKR1C4 APOA1 APOB APOE ASAH1 ASAH2 CD36 CEPT1 CERS1 CERS2 CERS3 CERS4 CERS5 CERS6 CHKA CHKB CHPT1 CYP11A1 CYP17A1 CYP19A1 DEGS1 DEGS2 ELOVL2 ELOVL5 ELOVL6 ELOVL7 ENPP2 ETNK1 ETNK2 FABP1 FABP3 FABP4 FABP5 FABP7 FADS1 FADS2 FADS3 FASN HADHA HADHB HSD17B1 HSD17B12 HSD17B2 HSD17B3 HSD17B7 HSD3B1 HSD3B2 KDSR LCLAT1 LDLR LPCAT1 LPCAT2 LPCAT3 LPCAT4 LPL LRP1 LYPLA1 LYPLA2 MBOAT1 MBOAT2 MBOAT7 MFSD2A PCYT1A PCYT1B PCYT2 PEMT PLA2G10 PLA2G12A PLA2G12B PLA2G15 PLA2G2A PLA2G2D PLA2G2E PLA2G2F PLA2G4A PLA2G4B PLA2G4C PLA2G4D PLA2G4E PLA2G4F PLA2G5 PLA2G6 PLA2G7 PLAAT1 PLAAT2 PLAAT3 PLAAT4 PLAAT5 PLPP1 PLPP2 PLPP3 S1PR1 S1PR2 S1PR3 S1PR4 S1PR5 SCD SCD5 SELENOI SGMS1 SGMS2 SGPL1 SGPP1 SGPP2 SLC27A1 SLC27A2 SLC27A3 SLC27A4 SLC27A5 SLC27A6 SMPD1 SMPD2 SMPD3 SMPD4 SPHK1 SPHK2 SPTLC1 SPTLC2 SPTLC3 SRD5A1 SRD5A2 STAR SULT1E1 SULT2A1 UGT2B15 UGT2B17 UGT2B7 VLDLR

Column: Table1.xlsx-S8_Targeted_Table-Gene_ID; Table1.xlsx-All_Matched_Rows-Gene; Table1.xlsx-All_Matched_Rows-Gene_ID
Genes (109): ABCA1 ABCG1 ACACA ACACB ACER2 ACER3 ACSL1 ACSL3 ACSL4 ACSL5 AGPAT1 AGPAT2 AGPAT3 AGPAT4 AGPAT5 AKR1C3 APOA1 APOE ASAH1 CD36 CEPT1 CERS2 CERS4 CERS5 CERS6 CHKA CHKB CHPT1 CYP11A1 CYP19A1 DEGS1 ELOVL2 ELOVL5 ELOVL7 ENPP2 ETNK1 ETNK2 FABP3 FABP4 FABP5 FADS1 FADS2 FADS3 FASN HADHA HADHB HSD17B1 HSD17B12 HSD17B2 HSD17B7 HSD3B1 HSD3B2 KDSR LCLAT1 LDLR LPCAT1 LPCAT2 LPCAT3 LPCAT4 LPL LRP1 LYPLA1 LYPLA2 MBOAT1 MBOAT2 MBOAT7 MFSD2A PCYT1A PCYT2 PEMT PLA2G12A PLA2G15 PLA2G2A PLA2G2F PLA2G4A PLA2G4C PLA2G5 PLA2G6 PLA2G7 PLAAT3 PLAAT4 PLPP1 PLPP2 PLPP3 S1PR1 S1PR2 S1PR3 S1PR4 SCD SCD5 SELENOI SGMS1 SGMS2 SGPL1 SGPP1 SLC27A1 SLC27A2 SLC27A3 SLC27A4 SLC27A6 SMPD1 SMPD2 SMPD4 SPHK1 SPHK2 SPTLC1 SPTLC2 SPTLC3 VLDLR

Column: Table1.xlsx-Missing_Target_Genes-Missing_gene
Genes (41): ACER1 ACSL6 AKR1C1 AKR1C2 AKR1C4 APOB ASAH2 CERS1 CERS3 CYP17A1 DEGS2 ELOVL6 FABP1 FABP7 HSD17B3 LPCAT3 PCYT1B PLA2G10 PLA2G12B PLA2G2D PLA2G2E PLA2G4B PLA2G4D PLA2G4E PLA2G4F PLAAT1 PLAAT2 PLAAT3 PLAAT5 S1PR5 SGPP2 SLC27A5 SMPD3 SRD5A1 SRD5A2 STAR SULT1E1 SULT2A1 UGT2B15 UGT2B17 UGT2B7

Column: Table2.xlsx-Supplementary_Table_S12-gene_name; Table2.xlsx-Supplementary_Table_S12-gene_id
Genes (11): ACSL4 CEPT1 LPCAT3 MBOAT7 PCYT1A PCYT2 PEMT PLA2G2A PLA2G4A PLA2G5 SELENOI

Column: Table2.xlsx-Supplementary_Table_S13-gene_id
Genes (287): ABI3BP ADAM28 ADH1B ADORA3 ADRA2C AGTR1 AIF1 ALDH1A1 ALDH1A2 ALKAL2 ALOX15 ANGPTL6 ANKRD37 AOC3 AOX1 APOA1 APOL4 APOLD1 AREG ARMCX5-GPRASP2 ARMCX6 ATOH8 ATP12A B2M BEST1 BMP2 BMPER BOLA2 BST2 C17orf58 C19orf33 C1QA C1QB C1QC C1QTNF5 C20orf202 C3 CALHM6 CAMK1 CAPG CCDC102B CCDC3 CCDC85B CD248 CD300A CD40 CD68 CD79B CDC42EP5 CFAP300 CFH CHI3L2 CHN1 CHRM2 CHST2 CLDN6 CLEC10A CLEC18B COL4A6 COX4I2 COX7A1 COXFA4L2 CPLX1 CRABP2 CST2 CTAG2 CXCL10 CXCL11 CXCR4 CYBA DBNDD2 DDIT4 DHRS4 DKK3 DNASE1L3 EBPL EDIL3 EGFLAM EMILIN2 EPDR1 EPSTI1 EPYC ERV3-1 ETV1 EVA1C F10 F2R FAM107A FAM110C FAM162B FCGBP FCGR3A FCN3 FGA FGF22 FIBCD1 FKBP1B FKBP5 FNDC4 FOXF2 FOXI3 FXYD1 FZD9 GJA4 GNAL GNG4 GNLY GPBAR1 GPC4 GPER1 GPR141 GPR146 GPR176 GPR183 GSDMA GSTA1 GSTM1 GSTT2 GUCY1B1 GZMA GZMH HAPLN3 HBD HCAR2 HES4 HIGD1B HLA-A HLA-B HLA-C HLA-DPA1 HLA-DPB1 HLA-DRA HLA-DRB1 HLA-DRB5 HLA-F HOXA11 HSD11B1 HTR2B HTRA3 HTRA4 HYI ID4 IFI27 IFI27L2 IFITM1 IFITM10 IGFBP1 IGFBP2 IGFBP4 IGFBP6 IGFBP7 IL32 IL33R IL6 IQCJ-SCHIP1 ISG15 ITGA4 ITIH3 KCNK3 KISS1R KLF15 KLF9 KRTAP26-1 LEF1 LGALS1 LIMS4 LNP1 LRRC20 MAGEA2 MAGEA2B MAGEA4 MAGEA9 MAGEH1 MAOB MARCO MATN3 MCOLN3 MGP MGST1 MT1E MX1 MXRA7 MYL9 MZT2B NAP1L3 NCALD NES NKAIN1 NMB NT5DC2 NXPH3 OGN OTULINL P2RY14 P4HA3 PARM1 PCDH11X PCDHGB4 PDE1A PDZK1IP1 PEDS1-UBE2V1 PENK PLA2G2A PLA2G4A PLA2G5 PLAT PLCL1 PNCK PPP1R14A PPP1R3C PRAME PRF1 PRL PRODH PRR15 PRUNE2 PSMB9 PTGS2 PTH1R PTPN13 PTPRN2 QPCT RASA4 RASD1 RASL10B RBP1 RBP4 RCSD1 RERG RFTN1 RGS1 RNASE6 RPL39L RPS26 RTP4 S100A4 SAA1 SCGN SCN7A SDC2 SEMA3A SIGLEC7 SLAMF6 SLAMF8 SLC2A5 SLC2A6 SLPI SMIM3 SMOX SNCAIP SNRPN SPDYE2 SPDYE2B SPDYE6 SRGN STBD1 STC1 TAFA4 TAP1 TCIM TESC THY1 TIMP1 TMEM100 TMEM132C TMEM200B TMEM204 TMEM26 TMEM265 TMEM35B TMOD1 TNFSF10 TNNI2 TPM2 TRNP1 TRPC4 TRPC6 TSC22D3 TSPO UCHL1 ULBP2 VIL1 VMO1 VSIG4 WDR54 WNT3A WNT6

Column: Table2.xlsx-Supplementary_Table_S13-gene_name
Genes (289): ABI3BP ADAM28 ADH1B ADORA3 ADRA2C AGTR1 AIF1 ALDH1A1 ALDH1A2 ALKAL2 ALOX15 ANGPTL6 ANKRD37 AOC3 AOX1 APOA1 APOL4 APOLD1 AREG ARMCX5-GPRASP2 ARMCX6 ATOH8 ATP12A B2M BEST1 BMP2 BMPER BOLA2 BST2 C17orf58 C19orf33 C1QA C1QB C1QC C1QTNF5 C20orf202 C3 CALHM6 CAMK1 CAPG CCDC102B CCDC3 CCDC85B CD248 CD300A CD40 CD68 CD79B CDC42EP5 CFAP300 CFH CHI3L2 CHN1 CHRM2 CHST2 CLDN6 CLEC10A CLEC18B COL4A6 COX4I2 COX7A1 COXFA4L2 CPLX1 CRABP2 CST2 CTAG2 CXCL10 CXCL11 CXCR4 CYBA DBNDD2 DDIT4 DHRS4 DKK3 DNASE1L3 EBPL EDIL3 EGFLAM EMILIN2 EPDR1 EPSTI1 EPYC ERV3-1 ETV1 EVA1C F10 F2R FAM107A FAM110C FAM162B FCGBP FCGR3A FCN3 FGA FGF22 FIBCD1 FKBP1B FKBP5 FNDC4 FOXF2 FOXI3 FXYD1 FZD9 GJA4 GNAL GNG4 GNLY GPBAR1 GPC4 GPER1 GPR141 GPR146 GPR176 GPR183 GSDMA GSTA1 GSTM1 GSTT2 GUCY1B1 GZMA GZMH HAPLN3 HBD HCAR2 HES4 HFE HIGD1B HLA-A HLA-B HLA-C HLA-DPA1 HLA-DPB1 HLA-DRA HLA-DRB1 HLA-DRB5 HLA-F HOXA11 HSD11B1 HTR2B HTRA3 HTRA4 HYI ID4 IFI27 IFI27L2 IFITM1 IFITM10 IGFBP1 IGFBP2 IGFBP4 IGFBP6 IGFBP7 IL32 IL33R IL6 IQCJ-SCHIP1 ISG15 ITGA4 ITIH3 KCNK3 KISS1R KLF15 KLF9 KRTAP26-1 LEF1 LGALS1 LIMS4 LNP1 LRRC20 MAGEA2 MAGEA2B MAGEA4 MAGEA9 MAGEH1 MAOB MARCO MATN3 MCOLN3 MGP MGST1 MT1E MX1 MXRA7 MYL9 MZT2B NAP1L3 NBL1 NCALD NES NKAIN1 NMB NT5DC2 NXPH3 OGN OTULINL P2RY14 P4HA3 PARM1 PCDH11X PCDHGB4 PDE1A PDZK1IP1 PEDS1-UBE2V1 PENK PLA2G2A PLA2G4A PLA2G5 PLAT PLCL1 PNCK PPP1R14A PPP1R3C PRAME PRF1 PRL PRODH PRR15 PRUNE2 PSMB9 PTGS2 PTH1R PTPN13 PTPRN2 QPCT RASA4 RASD1 RASL10B RBP1 RBP4 RCSD1 RERG RFTN1 RGS1 RNASE6 RPL39L RPS26 RTP4 S100A4 SAA1 SCGN SCN7A SDC2 SEMA3A SIGLEC7 SLAMF6 SLAMF8 SLC2A5 SLC2A6 SLPI SMIM3 SMOX SNCAIP SNRPN SPDYE2 SPDYE2B SPDYE6 SRGN STBD1 STC1 TAFA4 TAP1 TCIM TESC THY1 TIMP1 TMEM100 TMEM132C TMEM200B TMEM204 TMEM26 TMEM265 TMEM35B TMOD1 TNFSF10 TNNI2 TPM2 TRNP1 TRPC4 TRPC6 TSC22D3 TSPO UCHL1 ULBP2 VIL1 VMO1 VSIG4 WDR54 WNT3A WNT6
